Gene lists read by software from the paper's tables and supplementary files (Rummagene). Names were converted to human gene symbols, whatever the organism studied; row order is not kept.

Genes (18): ATOH1, ATP4B, DMBT1, GUCA2A, ISY1-RAB43, LOC102724971, MAGEA12, MAGEA2, MAGEA2B, MAGEA3, MAGEA6, MAGEA9, MAGEA9B, NEUROD2, REG1A, REG1B, SOSTDC1, SPINK4
Column: WJCC-8-658.nxml--Genes
Caption: genes in GSRCC compared with non-GSRCC. The top 10 up-regulated genes were MAGEA2, MAGEA6, MAGEA**3**  Fold change of differential genesTop 10 up-regulated genesMAGEA2MAGEA6MAGEA3MAGEA2BISY1-RAB43MAGEA9MAGEA9BMAGEA12KRT16P6NEUROD2Top 10 down-regulated genesREG1BREG1ASPINK4GIFATOH1IGHV4-4GUCA2ADMBT1SOSTDC1ATP4B

Paper: PMC7052547
